Paper: PMC10333077
Source: Rummagene, which extracts columns of genes from supplementary tables. Genes are given as human symbols even where the study used another organism, and not in the table's order.

Column: aging-15-204846-s002.xlsx-Sheet1-Unnamed_2
Caption: Kyoto Encyclopedia of Genes and Genomes (KEGG) [27] pathway analysis on 146 immune-related genes (**Supplementary Table 2**)
Genes (132): GNAS, CAPZB, RPL31, RHOA, PSME1, DAZAP2, ELOVL5, YY1, ARHGAP9, PTBP3, PPP1CA, TRMT112, TGOLN2, CXCR4, PAIP2, HNRNPA2B1, GHITM, BCLAF1, PRELID1, RPS27A, ATP5MG, RAC2, SRSF5, WSB1, SELL, SF3B1, LRRFIP1, CORO1A, FTL, BRD2, ELF1, SLC38A2, ACTR2, GAPDH, MAPK1, SH3KBP1, YWHAB, PRKCB, COX4I1, RPS16, BTG1, GDI2, TMBIM6, LITAF, PSMA7, ADAR, ARPC2, SCAF11, HCLS1, PTP4A2, PTPRC, STK24, MRFAP1, RASSF5, SH3BGRL, HIF1A, SNX3, APBB1IP, PNISR, HNRNPC, CCNI, IQGAP1, STAT6, DDX17, MT-ND4, OSBPL8, GABARAP, STK4, CD53, RTN4, CCND3, SON, OAZ1, ALDOA, ATP5MJ, TAF10, ARL6IP5, JUND, SARAF, LCP1, CYBA, PFDN5, ACTB, CNBP, S100A6, MKNK2, PSMB4, RPS29, MBNL1, RBM5, JAK1, MAT2B, MCL1, ARGLU1, ATP6V1G1, PGK1, CELF2, TAX1BP1, ITM2B, PRKAR1A, SLC25A3, CDC42SE2, ZFAND5, EIF1, HLA-E, JTB, ZFP36L2, COX7A2, B2M, STAG2, UBC, CIRBP, ADD3, SP110, TRAPPC8, LAPTM5, PSMB1, KLF6, EIF4G2, WAC, PCBP2, ATP6V0E1, GNB1, VIM, ARHGDIB, RIPOR2, CCNL1, YPEL5, RPS9, MACROH2A1, UQCR11, ACTR3
